Paper: PMC12849753
Gene lists read by software from the paper's tables and supplementary files (Rummagene). Names were converted to human gene symbols, whatever the organism studied; row order is not kept.

Column: JHA2-7-e70221.nxml-TABLE_1-Antibody
Genes (10): CD4, KIT, CD14, CD34, TCF4, CLEC4C, NCAM1, IL3RA, CD33, ANPEP
